Paper: PMC8889169
Source: Rummagene, which extracts columns of genes from supplementary tables. Genes are given as human symbols even where the study used another organism, and not in the table's order.

Column: rsos.211385.nxml-Table_2-sample_code
Caption: The temperature-dependent transformation of all the synthesized spiropyrans is shown in **table 2**  Temperature-dependent transformation of target compounds (SP1–SP12)SP1SP2SP3SP4SP5SP6SP7SP8SP9SP10SP11SP12
Genes (9): SP4, SP5, SP3, SP2, SP8, SP7, SP1, SP9, SP6
